Paper: PMC11630666
Source: Rummagene, which extracts columns of genes from supplementary tables. Genes are given as human symbols even where the study used another organism, and not in the table's order.

Column: mmc1.pdf-10-A1
Genes (6): ATP5PF, C3, CD6, F11, F7, RPS13
